Paper: PMC7523636
Gene lists read by software from the paper's tables and supplementary files (Rummagene). Names were converted to human gene symbols, whatever the organism studied; row order is not kept.

Column: Data_Sheet_1.docx-0-Gene_name; Data_Sheet_1.docx-1-Scoliosis_Y_N; Data_Sheet_1.docx-1-Blue_sclerae_Y_N; Data_Sheet_1.docx-1-DI_Y_N; Data_Sheet_1.docx-1-Hearing_loss_Y_N; and 3 more
Caption: in FKBP10 similarly drove to skipping of exon 6, indicated by a minigene assay (**Supplementary Figures S6A,B**)  Identification of the splicing effect of compound mutations in FKBP10. (A) Sanger sequencing indicated a missense variant c.1016G > A(p.Arg339Gln) in exon 6 and an intronic variants c.918-6T > G in adjacent intron 5 in FKBP10 in patient PUMC-121. (B) Minigene assay showed that both c.918-6T > G and c.1016G > A led in skipping of exon 6. (C) Sequencing result of RT-PCR product from RNA extracted from the patient’s dermal fibroblasts. (D) Relative normalized expression of exon 6, exons 4–5, and exons 7–8 comparing the patient and control. Gene expression in normal control was normalized as 1  Click here for additional data file
Genes (8): CRTAP FKBP10 P3H1 PLOD2 SEC24D SERPINF1 SERPINH1 WNT1
